Paper: PMC13800884
Gene lists read by software from the paper's tables and supplementary files (Rummagene). Names were converted to human gene symbols, whatever the organism studied; row order is not kept.

Column: v1.xml-Table_1-Epigenetic_Factor
Genes (8): DNMT1, DNMT3B, EZH2, HDAC3, KDM3B, KMT2D, METTL14, METTL3
